Gene lists read by software from the paper's tables and supplementary files (Rummagene). Names were converted to human gene symbols, whatever the organism studied; row order is not kept.

Genes (10): ATP5PF, F10, F11, F12, F2, F3, F5, F7, F8, F9
Column: Data_Sheet_1.pdf-1-Fun

Paper: PMC11997978
